Paper: PMC12014567
Source: Rummagene, which extracts columns of genes from supplementary tables. Genes are given as human symbols even where the study used another organism, and not in the table's order.

Column: Table1.csv--Gene_Symbol
Genes (927): TPK1 NDUFV2 AMPD1 DNM2 ALDH1A1 SERPINA3 TMPRSS6 PIK3CA IVD LDHB ASS1 ABCC2 SERPINA1 LIPT1 ADRB2 EGF NDUFS4 PPIG NR5A1 FGF21 XDH TBC1D4 ALDH9A1 HNF1B FAM3A FH UQCRB ATP6V0A4 HSPG2 FOXA2 PYY ETFB CEBPA TCF7L2 VEGFA NDUFB9 DGAT1 MT-CYB CYP27B1 BMP1 DRD2 ACADM SURF1 IARS2 FOXO3 VDAC1 MMUT RORA MOCS1 LEPR LPA PTPN22 TNF HMGA1 SLC25A4 GBE1 PM20D1 SQSTM1 CAPN3 PEX5 SORD GSTT1 MT-ND1 MMAA KL WNK1 ABCG2 PCK2 DGUOK ANO5 OTC CYP19A1 IDUA NOS1 NFE2L2 ACADS MMADHC SLC4A1 TMEM70 ACAT1 TCN2 CASP8 G6PC1 FXN PFKL SLC6A3 MDH2 SHMT1 CARTPT GLDC APOA1 HLCS POMC SLC5A1 IGF2 CDKN3 TRMT10C OPA1 PCCA KCNJ10 UGT1A1 PYCR1 NR3C1 CYP1B1 PCK1 ANGPTL4 PRKAA2 GLUD1 NDUFV1 STXBP1 SUCLG1 PDP1 AGXT GCK IDH2 DPYS FBP2 CP SDHB PNPLA3 SUCLA2 ABCC4 AMN TFRC TFAM PRKAB2 CYP11B1 APOB SMPD1 SLC25A42 SDHD PEX1 LBR CYP2A6 FFAR4 UGT2B15 CETP CES1 CYCS NDUFA13 LPIN1 POLG2 PPOX MTFMT GATM PTEN ACADL ATF4 CA2 NCOA2 NOS3 ETFA STS OXCT1 ABCB4 TREM2 SLC46A1 MGAM BGLAP AKT1 CCND1 EPRS1 UQCRFS1 MC3R SHMT2 FOXO1 CPT2 HSD3B2 SULT1A1 ALAD AFP HSD3B7 SFTPB PON1 NR1H3 CHKA CBLIF SREBF1 COX4I1 DHTKD1 BRCA2 ENO3 UGT1A6 LRP1 ACO2 ADIPOR1 YARS2 NR0B2 NR1H2 STAT3 LIPG NR1I3 SLC6A4 HNRNPA1 TXNIP KCNJ1 CRAT CPT1C PCSK9 GALM APPL1 GNE OAT HAMP GHSR CTH PGK1 ATP5F1D KRAS LIPE SLC5A2 SIRT6 LIPA UGT1A10 MB CYP24A1 ALDOB PLA2G7 TYMS FBP1 FAAH DCXR ALDH3A2 IGFBP2 H6PD CCR6 AHCY JAK2 POLG CYP7A1 EDN1 SPG7 TMEM126B SLC19A3 GGT1 HSD17B4 ADIPOR2 GLUL IGF1 MRPS22 SOD1 VCP PFKFB3 UGT1A7 ACHE ARG2 SUOX ARG1 ALDH1B1 CKB SELE GSTM1 GM2A AGT PNP DPYD HMOX1 AASS EPM2A SLC37A4 CIDEC VLDLR ALPL TNFRSF11A RARRES2 CYP4F2 HADH RRM2B ABAT PGAM2 PRKAB1 NTS PHGDH UGT1A9 MAPK1 DNMT1 BMAL1 PLA2G6 ATXN2 C3 QDPR ALDH4A1 PMM2 NAGLU ALDH6A1 MTHFD1 PKLR PEX6 ALOX12 DVL2 AGTR1 PNPLA8 GPD1 PRL F5 SCNN1B PRKAR1A LRPPRC AMT ETHE1 MT-ND5 ABCC1 APOE CYP2B6 AOX1 MEN1 NDUFA11 NUBPL PRKACA CLCNKA PYGM GALT NEUROD1 GBA1 ACAD9 HSD11B2 FAM3C GYS1 HPD PTPN11 DDC TIGAR MTHFR SLC2A4 GPI DPP4 SLC5A6 TP53 PRKAG2 MT-CO3 PC ACTB ANGPTL8 NFU1 GCH1 PLA2G2A INPPL1 ALOX5 OPA3 NDUFB10 ABCC8 GYS2 FASN DNMT3A EPHX1 CYP2J2 PARP1 EHHADH SLC6A14 SPP1 SCNN1A MAOA CASR SLC7A7 SLC6A8 SOD2 AUH CYP2C19 PCBD1 REN IFNG GALK1 NDUFAF5 TSPO GAREM2 SLC52A1 FTCD GCG NADK2 SLC2A1 LIPC TTR TF ATM MTTP IDH1 GNA11 FAM3B GFM2 SLC22A5 CYP2D6 CHEK2 TPI1 STK11 WFS1 AHSG CPOX NAT1 HADHB SLC10A1 GALC AMPD3 CSF2RB BTD FABP4 ESR1 FADS1 UGT1A8 PNPLA2 NDUFS3 PCSK1 BOLA3 MMACHC FNDC5 MFN2 DNAH8 CPT1B PDHA1 PPARG PIK3C2A NUDC IL18 BCHE INSR CKMT1A ACACB GAL ALDH5A1 GFER FGFR1 KNG1 IGFBP1 PLIN1 MPV17 CREB1 TANGO2 NDUFA6 PON2 PRKAA1 CACNA1S ABCD4 GUSB HSD17B1 HEXA UGT1A5 ATP5F1A ABCD1 CYP2E1 BHMT NLRP3 MTNR1B ACSF3 CDH1 OXA1L MYC CD4 ABHD5 PCCB TAFAZZIN GAMT TERT MT-ND6 NR1I2 ABCB1 STAR ACE SLC39A14 HTT NPC1 CFTR OGDH PASK ADK PFKP PPARD PRPS1 DLAT SIRT1 F2 GK FAS CYP2C8 SCO2 HRAS BCKDK AK2 CAD APOC3 EIF2AK3 LTC4S EPHX2 SLC30A8 EP300 APBB1 SLC19A1 ALDH2 UCP3 ANGPTL3 CBS HIF1A CYP3A4 IREB2 CAV1 ENPP1 SREBF2 SLCO1B1 AGK ACLY PPARGC1A CD36 C1QBP NDUFS8 CPT1A HMGCR GLS CYP7B1 NSDHL LCT CSF2RA NDUFAF2 CPS1 CTNS HSD17B10 MT-ND4 GLB1 SLC19A2 DECR1 PHKA2 NRF1 NBN ABCB11 ALDOA TDO2 ALPP ACACA DHFR IL6R MT-ND2 GALNT3 TRMT10A AKR1D1 GLA CYP11A1 BRCA1 MYH7 GAA GDF15 PTH BSCL2 MPC1 GAPDH NDUFAF8 SLC11A2 FASTKD2 TACO1 FABP5 TGFB1 GCDH NDUFA1 TYMP ABCG8 NDUFS7 MVK ECHS1 GCLC APC HTR2A BCL2 DBT BDNF IGF2BP2 ACAD8 HK2 FTL F12 TTN PDK4 MAPK14 PEPD PTS GSK3B ABCG5 CA5A MAT1A NR1H4 BCKDHA DSG1 CCK VDR HCRT UMPS GCSH DLD LEP SFTPC NNMT ABCA1 FADS2 SERPINE1 RYR1 SRD5A2 PSEN1 MC4R GPT MAOB ABCA3 SDHAF1 TP63 PER2 SCNN1G PDXK GPX1 ETFDH FABP1 MMP1 GALNS SERPINA6 ADA CYP17A1 TFR2 CYP4F3 HOGA1 FAH SLC25A13 TKT H2AC18 MSMO1 DLST DBH TALDO1 AKT2 ADIPOQ PYGL MAPT GFPT1 CYP21A2 NDUFS1 SLC30A10 SLC25A15 AHR NDUFS2 AKR1B1 IRS2 HSD11B1 MCCC2 GLYCTK MT-ATP6 MAPK8 NAT2 ATP7B HMGCL C9orf72 CRYAA NPC1L1 LMBRD1 PPARGC1B CYP1A1 PNLIP ACADSB LDLR G6PD NDUFS6 MTR MT-CO1 PDX1 FABP3 NDUFB11 LIPT2 COX10 VKORC1 HNF1A ATP5F1E ALAS2 GLP1R GOT2 ACO1 MDH1 CCL2 ENHO ODC1 TWNK SI UGT1A3 MT-ND3 ESRRA SLC12A3 GNAS ASL CUL3 SNCA HIBCH ACSL4 PPARA IL10 CNR1 APOC2 DAO PPP1R15B RBP4 SLC25A20 SLC2A3 SRC CAT HCFC1 PGR SRD5A1 CYB5A L2HGDH NAGS LONP1 IGF1R ADH1C SIRT2 NDUFC2 NDUFB3 SLC6A9 DIO2 PHKA1 CLOCK MPO PDHX RXRA CELA2A GPLD1 SCD CALCA CTNNB1 INS SCN4A GALNT2 SECISBP2 AKR1A1 DYRK1B SLC2A2 CYP2C9 IL6 APOA2 NDUFAF1 UROC1 ACADVL LCAT GHRL B2M ITPR3 PSAP NR3C2 BCS1L DMD TSC2 FOXRED1 ACAT2 CYP2R1 CS OCRL KHK TNFRSF11B TARDBP UGT1A4 TAT NAMPT AGL APOA4 HMGCS2 ADH1B DSP GPD2 ADRB3 SLC9A3 GPBAR1 AKR1C3 UCP1 MAN2B1 AGPAT2 SST DNM1L LPL SCARB1 GFM1 MTHFD1L SDC3 ALB AGRP ADSL GSR EPO PLTP PFKM SDHA PRKN RETN HJV AMACR TNFSF11 CYP4A11 SLC25A19 PRODH SARDH COX8A LIAS GSTP1 FABP2 MLYCD TUFM NUDT15 IBA57 FGF23 HNF4A BMP6 GSS NOS2 MTRR UGT2B7 TPH2 ASAH1 UCP2 HK1 MMAB FBN1 NCOA1 CYP3A5 MCOLN1 HPRT1 HGD FLAD1 ATP7A PLA2G4A CTSD APOA5 FECH NPY GNMT ACOX1 CYP4V2 CYP11B2 NDUFAF4 GHR SCO1 FGFR3 NDUFAF6 AR APRT KCNJ11 DHCR7 CKM PPP1R3A GNB3 NDUFAF3 NQO1 GALE COX6B1 ISCA1 SLC40A1 IRS1 IAPP IGFBP3 HADHA MCEE GIP UQCRC2 HBB CRH GCKR SHBG PAH COX15 AK1 FTO SLC52A2 SIRT3 TH GH1 COX5A PKM CYP1A2 IL1B BCAT2 PIK3R1 RPIA SLC16A1 SLC17A5 IGF2R SLC3A1 PGM1 NGLY1 MCCC1 PAX4 PRKAG3 MOCOS PNPO COMT HEXB PTGS2 ERBB2 CXCL8 ALDH7A1 SCAP APP AKR1C2 BCO1 KCNJ5 ATIC TPO POR ALDH18A1 TSHR TLR4 PEX12 CRP FBXL4 TIMMDC1 PRMT7 NEU1 NPPA DIO1 LDHA OPLAH NR1D1 PRKAG1 ATG7 MT-CO2 SLC34A1 FOS BCKDHB LMNA CLPX PTPN1 ATP6V1B1 CYP26A1 PRDX1 HFE HP PHEX MTOR MLXIPL FTH1 EGFR DMGDH

Column: Table2.xlsx-HCM相关DE-EMRGs趋势-Table_2_Differentially_Expressed_Energy_Metabolism-Related_Genes_in_HCM
Genes (47): APOE CCL2 LMNA ALPL SLC7A7 LDHA CCND1 GLA GALK1 PLTP PHGDH DIO2 ALOX5 APOA1 SCD SLC2A1 GATM NNMT CYP2J2 DYRK1B ACTB FTL SNCA OXCT1 APP LDLR JAK2 PLA2G2A NAMPT STAT3 MYC IGFBP3 MTHFR GYS1 ASAH1 SLC2A3 SERPINA3 MFN2 PIK3R1 PTPN11 ITPR3 POR FOS PDK4 TKT IL6 BDNF

Column: Table3.csv--Symbol
Genes (41): APP PHGDH BDNF GALK1 SLC2A3 ACTB NNMT TKT LDLR MFN2 PLTP CYP2J2 POR PTPN11 FTL APOE GYS1 IGFBP3 APOA1 ITPR3 LDHA PIK3R1 MTHFR NAMPT PDK4 CCND1 FOS ALOX5 JAK2 SCD IL6 MYC SNCA STAT3 DYRK1B CCL2 SERPINA3 PLA2G2A SLC2A1 ALPL LMNA

Column: Table4.csv--gene
Genes (7): SLC2A1 IGFBP3 DYRK1B JAK2 MYC BDNF PHGDH

Column: Table4.csv--ISRGs
Genes (6): SLC2A1 IL6 GYS1 STAT3 PTPN11 PIK3R1
